Source: Rummagene, which extracts columns of genes from supplementary tables. Genes are given as human symbols even where the study used another organism, and not in the table's order.

Genes (5): RSPH4A CCDC39 DNAH5 HYDIN DNAH11
Column: ddae164.nxml-Table_1-Gene

Genes (8): DNAAF5 DNAH9 CCDC39 CCDC40 DNAAF1 DNAH11 HYDIN DNAI1
Column: ddae164.nxml-Table_2-Gene

Genes (46): STK36 DNAH5 DNAL1 MCIDAS ODAD4 DNAI2 DRC4 DNAAF3 SPEF2 NME8 DNAAF1 TTC12 RSPH1 DNAAF11 NEK10 FOXJ1 GAS2L2 DNAH11 DRC1 DNAAF6 DRC2 DNAH9 DNAJB13 DNAH6 CFAP300 ZMYND10 SPAG1 DNAH8 DNAAF5 MNS1 DNAI1 RPGR CFAP221 DNAAF2 DNAAF19 HYDIN CCDC40 CCDC39 RSPH3 ODAD3 OFD1 RSPH4A DNAAF4 CCNO ODAD1 RSPH9
Column: final_supplementary_tables_ddae164.docx-0-Gene

Genes (46): RSPH9 NEK10 SPEF2 DNAAF19 DNAH8 DNAAF3 DNAH5 RSPH3 DNAJB13 ZMYND10 DNAI2 MCIDAS ODAD4 DRC4 DNAAF4 DNAI1 RSPH4A ODAD3 TTC12 ODAD2 NME5 DNAL1 SPAG1 HYDIN CFAP298 GAS2L2 DNAH9 CCNO ODAD1 DNAAF2 MNS1 DNAH11 NME8 CFAP300 CCDC40 DNAH6 RSPH1 DNAAF11 DRC2 CFAP221 DNAAF1 CCDC39 FOXJ1 STK36 OFD1 DNAAF6
Column: final_supplementary_tables_ddae164.docx-0-Ensembl_ID

Genes (24): DRC2 CCNO DNAI2 DNAJB13 CFAP221 CFAP300 DNAAF6 DNAAF3 CCDC40 DNAAF19 DNAH6 DRC1 DNAH11 DNAAF4 DNAH9 CCDC39 DNAAF11 DNAAF5 DNAAF1 DNAH8 DNAAF2 DNAL1 DNAH5 DNAI1
Column: final_supplementary_tables_ddae164.docx-1-Gene

Genes (25): DNAH5 DNAI2 DNAI1 DNAAF19 DNAAF11 DNAH9 CCNO DNAAF6 DNAAF3 DNAL1 DNAAF1 CCDC39 DNAH8 CFAP221 DNAH11 CCDC40 DNAAF2 CFAP300 DRC2 DNAH6 DNAAF4 CFAP298 DNAAF5 DRC1 DNAJB13
Column: final_supplementary_tables_ddae164.docx-1-Ensembl_gene_identified

Genes (22): SPAG1 HYDIN RSPH3 DRC4 ZMYND10 TTC12 SPEF2 ODAD3 OFD1 MCIDAS RPGR FOXJ1 RSPH9 NEK10 RSPH4A NME8 STK36 ODAD4 ODAD1 RSPH1 GAS2L2 MNS1
Column: final_supplementary_tables_ddae164.docx-1-Gene_1

Genes (23): RSPH4A MCIDAS OFD1 SPEF2 ODAD1 RPGR ZMYND10 FOXJ1 RSPH3 MNS1 GAS2L2 STK36 RSPH9 NME8 SPAG1 NEK10 ODAD3 NME5 ODAD4 TTC12 DRC4 HYDIN RSPH1
Column: final_supplementary_tables_ddae164.docx-1-Ensembl_gene_identified_1

Genes (6): DNAH5 CCDC40 RSPH4A HYDIN CCDC39 DNAH11
Column: final_supplementary_tables_ddae164.docx-2-Gene

Paper: PMC11780860
